Paper: PMC4694708
Source: Rummagene, which extracts columns of genes from supplementary tables. Genes are given as human symbols even where the study used another organism, and not in the table's order.

Column: medscimonit-21-4039.nxml--Gene_ID
Caption: 17 proteins were up-regulated in HCC samples while the other 9 proteins were down-regulated (**Table 2**)  The differentially expressed proteins in HCC serumSERPINA1C4BAPOBA2MC7ITIH3HPCRPCFBH2AFZC9MBL2FCGR3AHSP90ASERPINA3APOA2HIST1H4AGSNSERPING1APOA4IGHMAFMAPOA1SERPINC1APCSC1SITIH1ACTG1AHSGVASNPI16
Genes (5): HSF4, EGR1, SAA1, CRYAB, HSP90AA1

Column: medscimonit-21-4039.nxml--Symbol
Genes (30): A2M, C4B, HP, MBL2, ITIH1, PI16, CRP, FCGR3A, GSN, H2AZ1, APOA1, C1S, APCS, HSP90AA1, ACTG1, APOB, SERPINA3, SERPINA1, C7, SERPINC1, VASN, AHSG, AFM, APOA4, CFB, H4C1, APOA2, SERPING1, ITIH3, C9
